Source: Rummagene, which extracts columns of genes from supplementary tables. Genes are given as human symbols even where the study used another organism, and not in the table's order.

Genes (6): ST3GAL1, ST3GAL2, ST3GAL3, ST3GAL4, ST3GAL5, ST3GAL6
Column: fimmu-13-979605.nxml--Gene_symbol
Caption: changes of ST3GAL2 and 3 were observed in ccRCC tissues ( Figure 1A , **Table 1**)  The mRNA levels of ST3GAL family members on Oncomine platform (ccRCC vs. normal kidney tissues)ST3GAL1ccRCCNon-Hereditary ccRCCHereditary ccRCCST3GAL2ST3GAL3ST3GAL4ST3GAL5ST3GAL6Hereditary Clear ccRCC

Genes (76): ACP5, ADGRG1, AFAP1L2, AKAP5, BST2, CCL3, CCND2, CD27, CD2BP2, CD38, CD63, CHST12, CREM, CSF1, CTLA4, CTSD, CXCL13, CXCR6, DUSP4, ENTPD1, FKBP1A, FUT8, GALM, GZMB, HAVCR2, HLA-DMA, HLA-DRA, HMGN3, ICOS, ID3, IFI35, IFNG, IGFLR1, IL2RB, ITGAE, ITM2A, LAG3, LAYN, LYST, MS4A6A, MTHFD1, MTHFD2, MYO1E, MYO7A, NAB1, NDFIP2, PARK7, PDCD1, PHLDA1, PKM, PRDM1, PRDX5, PRF1, PRKAR1A, RAB27A, RALGDS, RGS1, RGS2, SARDH, SIRPG, SNAP47, SNX9, STAT3, SYNGR2, TIGIT, TNFRSF1B, TNFRSF9, TOX, TPI1, TRAFD1, UBE2F, VAPA, VCAM1, WARS1, WHRN, YARS1
Column: Table_1.xlsx-Table_S1-Unnamed_1
Caption: with ST3GAL5 identified by Spearman correlation analysis using cBioPortal online tool (r ≥ 0.3, **Table S2**)  Click here for additional data file

Genes (612): ABHD3, ABTB3, ACAP1, ACRBP, ACTBL2, ADA2, ADAM28, ADAM8, ADAMDEC1, ADAP2, ADCY7, ADGRE1, ADGRG5, ADORA3, ADPGK, AIF1, AIM2, ALPK1, AMPD3, ANKRD22, AOAH, APOBEC3C, APOBEC3D, APOBEC3G, APOBEC3H, APOC1, APOC2, APOE, APOL6, ARHGAP22, ARHGAP30, ARHGAP9, ARL11, ARPC3, ARRB2, ASCL2, ASNS, ATF7IP2, ATP1A3, ATP8B3, AURKA, BASP1, BATF, BCL11B, BCL2A1, BET1, BIN2, BLOC1S2, BORA, BTK, BTLA, BUB1, C1QA, C1QB, C1QC, C1QL1, C1R, C1S, C3AR1, CABLES2, CACNA2D4, CALHM6, CAPG, CAPZA1, CARD11, CARD14, CARD9, CARMIL2, CASP1, CASP4, CASP5, CASP8, CASS4, CCDC112, CCDC42, CCDC88B, CCL25, CCL3, CCL4, CCL4L1, CCL5, CCNE1, CCR1, CCR5, CCR8, CCSAP, CD14, CD180, CD2, CD200R1, CD244, CD27, CD28, CD300C, CD300LF, CD33, CD37, CD38, CD3D, CD3E, CD3G, CD4, CD48, CD5, CD53, CD6, CD68, CD69, CD72, CD74, CD80, CD82, CD86, CD8A, CD96, CDC25B, CEBPA, CELF2, CENPE, CFAP47, CHEK2, CHST11, CKLF, CKM, CLEC12A, CLEC2D, CLEC4A, CLEC7A, CLIP4, CMTM7, CNEP1R1, CORO1A, CPNE7, CPOX, CR1L, CRLF3, CRTAM, CRYBG2, CSF1R, CSF2RA, CSF3R, CSTA, CTLA4, CTSC, CTSS, CTSZ, CXCL13, CXCR3, CXCR6, CYBB, CYBC1, CYLD, CYRIB, CYTH4, CYTIP, DAPP1, DBF4, DCANP1, DEF6, DENND2D, DEPDC1B, DGKG, DLEU7, DNAH3, DNAJC5B, DNASE2, DNER, DOCK2, DOK1, DOK3, DOP1B, DPP9, DUSP10, DUSP2, EBI3, EDEM2, ELAPOR1, ELF4, EMB, ENTHD1, EOMES, EPB41, EPHB2, ERMN, ETV7, EVI2A, EVI2B, F2, FAM78B, FANCD2, FASLG, FAT2, FCER1G, FCGR1A, FCGR2A, FCGR2B, FCGR2C, FCGR3A, FCHO1, FCRL5, FERMT3, FGD2, FGD3, FKBP11, FMNL1, FOXP3, FTL, FUT8, FYB1, GAL3ST4, GAPT, GAS7, GBP5, GCH1, GCNT1, GFI1, GLIPR1, GM2A, GMIP, GNA15, GOLGA7B, GPR132, GPR141, GPR174, GPR18, GPR45, GPR55, GPR65, GPR68, GPR84, GPSM2, GPSM3, GRAMD1B, GRB2, GRIN3A, GRK3, GSAP, GSDME, GTSF1, GZMA, GZMK, H2BC18, HACD4, HAMP, HCAR2, HCK, HCLS1, HCST, HLA-DMA, HLA-DMB, HLA-DOB, HLA-DPA1, HLA-DRA, HMGA1, HOXA1, HOXB13, HPS3, HPS5, HSPA6, HSPBAP1, HTATIP2, HTRA4, ICAM3, ICOS, IFI16, IFI30, IFNG, IGF2BP3, IGFLR1, IGSF6, IKBKE, IKZF1, IL10, IL10RA, IL12RB1, IL15, IL15RA, IL18, IL1RN, IL20RB, IL23A, IL27, IL2RB, IL2RG, INSL3, IQSEC2, IRF1, IRF4, IRF5, ITGAL, ITGAM, ITGAX, ITGB2, ITGB7, ITIH4, ITK, JAK3, JAKMIP1, JAKMIP2, JPT1, JSRP1, KBTBD8, KCNAB2, KCNN4, KIAA0930, KIF18A, KLHDC7B, KLHL6, KRT36, LACTB, LAG3, LAIR1, LAMP3, LAPTM5, LAT, LAT2, LAX1, LCK, LCP1, LCP2, LGALS9, LHFPL2, LHFPL5, LILRB1, LILRB2, LILRB4, LIMK1, LITAF, LMNB1, LPAR5, LPXN, LRFN1, LRP8, LST1, LTA, LY86, LY9, LY96, M1AP, M6PR, MACROH2A1, MAN2B1, MAP4K1, MARCHF1, MARS1, MCF2L2, MCOLN2, MCTS1, MCUB, ME2, MEI1, MFSD2A, MGME1, MICB, MILR1, MMD, MNDA, MOCOS, MR1, MS4A6A, MS4A7, MSR1, MTFR2, MYBL1, MYCL, MYO1F, MYO1G, MZB1, NABP1, NAGK, NCAPH, NCF1, NCF2, NCF4, NCKAP1L, NFAM1, NFE2L3, NINJ2, NLRC4, NMI, NOD2, NPC2, NPL, NPY4R, NRBF2, NRDC, NSMAF, NUB1, NUP210, NUP37, OASL, OPRL1, OSBPL3, OSCAR, OTULIN, OTULINL, P2RY10, P2RY6, PAK1, PARN, PARP12, PARP14, PARP15, PARP8, PARPBP, PARVG, PBX3, PCED1B, PDCD1, PDE4DIP, PIK3AP1, PIK3R5, PILRA, PIM2, PKIB, PLA2G15, PLA2G2D, PLAAT4, PLB1, PLCB2, PLCXD2, PLEK, PMAIP1, PMCH, POC5, POLQ, POU2F2, PPHLN1, PPM1M, PPP1R1A, PRAME, PRKCB, PRR13, PSMB10, PSMC2, PSMD7, PSME2, PSTPIP1, PSTPIP2, PTK2B, PTPN22, PTPN6, PTPN7, PTPRC, PTPRH, PTTG1, PVRIG, PYCARD, PYHIN1, RAC2, RAD51AP1, RAP2B, RAP2C, RARRES1, RASSF5, RCN1, RFC4, RFFL, RGS1, RGS10, RGS18, RGS19, RHNO1, RHOH, RIPK2, RNASE2, RNASE6, RNASEH2B, RNF175, RUBCNL, RUFY4, RUMY2, S100Z, SAA1, SAA2, SAMSN1, SASH3, SAT1, SCIMP, SDS, SELL, SELPLG, SEMA4A, SEPTIN1, SH2D1A, SH2D2A, SH3BP1, SIGLEC1, SIGLEC10, SIGLEC11, SIGLEC7, SIGLEC8, SIGLEC9, SIRPD, SIRPG, SIT1, SLA, SLA2, SLAMF1, SLAMF6, SLAMF7, SLAMF8, SLC15A3, SLC17A9, SLC1A3, SLC25A53, SLC29A3, SLC37A1, SLC37A2, SLC38A5, SLC46A3, SLC4A5, SLC52A1, SLCO5A1, SLFN12L, SMTNL1, SNX10, SNX20, SOAT1, SOWAHD, SP110, SP140, SPI1, SPINK13, STAC3, STAG3, STAT1, STAT2, STAT4, STAT5A, STK17A, STK26, STK4, STX11, SUSD3, SYNGR3, SYT6, TACC3, TAGAP, TARBP2, TASL, TBC1D10C, TBC1D31, TBK1, TBXAS1, TCHH, TESPA1, TEX19, THEMIS, TICAM2, TIFAB, TIGIT, TIPE2, TLR10, TLR2, TLR6, TLR7, TLR8, TM6SF1, TMC8, TMEM121B, TMEM150B, TMEM154, TMEM268, TMEM86A, TNFAIP8, TNFRSF17, TNFRSF18, TNFRSF9, TNFSF13B, TNFSF14, TNFSF4, TNIP3, TNS4, TOR3A, TOX, TP53INP1, TPRG1, TRAF3IP3, TRAFD1, TRAT1, TREM2, TRIM36, TRPM2, TTC24, TTLL6, TTPAL, TYROBP, UBASH3A, UBE2F, UBE2L6, UCP2, UNC13D, VAV1, VSIG10L, VSIG4, VXN, WAS, WDFY4, WNT10A, XCL1, XCL2, XPO6, ZBBX, ZBED2, ZBP1, ZMYND15, ZNF18, ZNF385A, ZNF683, ZNF80, ZNF804A
Column: Table_1.xlsx-Table_S2-Table_S2_645_genes_co-expressed_with_ST3GAL5_identified_by_spearman_s_correlation_analysis_using_cBioPortal_online_tool
Caption: with ST3GAL5 identified by Spearman correlation analysis using cBioPortal online tool (r ≥ 0.3, **Table S2**)  Click here for additional data file

Paper: PMC9510991
